Paper: PMC10067968
Gene lists read by software from the paper's tables and supplementary files (Rummagene). Names were converted to human gene symbols, whatever the organism studied; row order is not kept.

Column: 42003_2023_4734_MOESM5_ESM.xlsx-Fig_4-SYMBOL
Caption: Supplementary Data 3
Genes (980): ABCB9 ABTB3 ACIN1 ACSL6 ACTC1 ACTL7A ACTN4 ACTRT2 ACVR2A ADAMTS6 ADCY2 ADGRB1 ADGRB3 ADGRL2 ADGRV1 ADK ADRB1 AGAP2 AGAP3 AGO3 AHDC1 AHI1 AHR AJAP1 AKAP6 AKTIP ALDH1A2 ALOX5 AMOTL2 ANK1 ANKRD13A ANKS1B AQP9 ARB2A ARHGAP15 ARHGAP21 ARHGAP35 ARHGEF6 ARHGEF9 ARID1B ARID2 ARID4A ARID5B ARK2C ARL14EP ARL4C ARX ASIC1 ASIC4 ATL2 ATOH8 ATP2B1 ATP5MC2 ATRNL1 ATXN7 ATXN7L3 AUTS2 AZIN1 B3GALT2 B3GALT6 BABAM2 BACH2 BANP BARHL1 BARHL2 BCL11A BCL7C BCLAF3 BCOR BDNF BHLHE22 BICRA BLCAP BMP4 BNC2 BRD7 BRMS1L BRWD3 BTG1 BTRC C1QL3 C1QL4 C2CD5 CA10 CABCOCO1 CACNA1B CACNA1D CACNA1E CACNA1G CACNA2D2 CACNG4 CADM1 CADM2 CADM3 CADPS CADPS2 CALCOCO1 CALU CAMTA1 CAMTA2 CARM1 CASK CASZ1 CBFA2T2 CBFB CBLN1 CBX5 CCAR1 CCDC160 CCDC184 CCDC33 CCN2 CD101 CDH13 CDH18 CDH4 CDH6 CDK12 CDK15 CDK16 CDK19 CDK5R2 CDK5RAP3 CDKL5 CDKN2AIP CDX2 CEBPA CELF1 CELF3 CELF4 CELF6 CELSR3 CENPK CFAP65 CHD4 CHD7 CHEK1 CHKA CIRSR CITED1 CLASP2 CLCF1 CLDN5 CLINT1 CNIH2 CNKSR2 CNNM2 CNOT9 CNTFR CNTN4 COL12A1 COL4A5 COPZ1 CORO1A COXFA4 COXFA4L2 CRACD CREB5 CRYBA2 CSMD2 CSTF2 CTDSPL CTIF CTNNA1 CTNNA2 CTNNBL1 CTNND2 CUX2 CXXC5 CYLD CYRIA DAB2 DACH1 DBX1 DCDC1 DCLK1 DCTN1 DCUN1D5 DCX DDX18 DDX3X DDX6 DENND1A DENND5B DGKB DHX15 DHX30 DIAPH3 DIPK2A DKC1 DLG3 DLGAP3 DLL4 DLX1 DLX2 DLX5 DLX6 DMBX1 DMD DMRTA2 DOCK9 DPH6 DPYD DRD4 DRGX DSCAML1 DYNLRB2 EBF1 EBF2 EBF3 EDA EDA2R EEF1A2 EFNB1 EGLN2 EGR3 EIF4A2 ELAVL2 EMILIN1 EML2 EMSY EMX2 EN1 EN2 EPB41L1 EPS15 EPS15L1 EPSTI1 ERFL ERI3 ESRP1 ESRRB ESRRG ESYT1 ETAA1 ETV1 EVX1 EVX2 EWSR1 EXOC5 EXT1 EYA4 FAF1 FAM110A FAM193A FAM204A FAM222B FAM78B FANCL FAP FAR1 FASTKD2 FAXC FBLN1 FBXO9 FBXW4 FBXW7 FERMT2 FEV FEZF1 FEZF2 FGD4 FGF11 FGF12 FGF13 FGF8 FGFR3 FHL1 FIGN FLI1 FMN1 FMR1 FOSL2 FOXA1 FOXA2 FOXB1 FOXC1 FOXD2 FOXD3 FOXF2 FOXG1 FOXL2 FOXN3 FOXO6 FOXP1 FOXP2 FOXP4 FRMPD4 FSCN3 FST FTCDNL1 FTO FZD2 FZD9 GABRB1 GABRE GAL3ST4 GALNT6 GALNTL6 GAP43 GATA3 GATAD2B GBF1 GBX2 GDF5 GDF6 GIT1 GK2 GLCCI1 GLIS1 GLIS3 GLRA1 GNA12 GPATCH2L GPATCH8 GPC6 GPD2 GPR88 GRB7 GRHL2 GRIA2 GRIA3 GRIN2B GRIN3A GRM7 GSX1 GTF2A1 GTF2E2 HABP2 HAND2 HCFC2 HCN1 HDAC4 HDAC7 HDAC9 HDX HECTD2 HES1 HES5 HGF HHEX HIC1 HIF1AN HIPK1 HIVEP3 HMX2 HMX3 HNF1B HNRNPA3 HNRNPC HNRNPH3 HNRNPL HOXA11 HOXA13 HOXA6 HOXA9 HOXB2 HOXB3 HOXB4 HOXB5 HOXB6 HOXB8 HOXB9 HOXC10 HOXC11 HOXC12 HOXC13 HOXC4 HOXC6 HOXC8 HOXC9 HOXD10 HOXD11 HOXD3 HOXD4 HOXD8 HOXD9 HS6ST2 HS6ST3 HSD17B12 HSF4 HSPA2 HTR2C HTR4 HUWE1 HYCC2 ID1 ID4 IER5L IGDCC3 IGF2BP3 IGSF21 IKZF1 IL1RAPL1 IL1RAPL2 INHBA INO80 INPP5J INSM1 IPO5 IRAK1 IRF1 IRF2BP2 IRF2BPL IRS1 IRX4 IRX5 ISL1 ISLR2 ITGA5 JADE3 JAG1 JAZF1 KANSL1 KAZALD1 KCNA1 KCNA3 KCNAB1 KCNC4 KCNG3 KCNH1 KCNH4 KCNJ3 KCNJ9 KCNK5 KCNMA1 KCNN2 KCNU1 KCTD1 KCTD15 KDM2A KDM6A KDM7A KHDRBS1 KHDRBS3 KIAA0825 KIF12 KIF26A KIT KLF2 KLF3 KLF7 KLHL14 KLHL21 KLHL29 KMT2D L3MBTL3 LAMP5 LARP1 LBH LBX1 LDAH LDLRAD4 LEMD1 LHFPL3 LHFPL4 LHX1 LHX2 LHX4 LHX5 LHX8 LHX9 LIN28A LIN28B LINGO1 LMO1 LMO3 LMO4 LMX1A LMX1B LRBA LRFN4 LRIG3 LRMDA LRPPRC LTBP1 LTBP3 LTBP4 MACF1 MACO1 MAFA MAFB MAP2K4 MAP2K5 MAP3K12 MAP3K3 MAP7 MAP7D1 MAPKAP1 MAPT MARCHF4 MARCHF6 MARCKS MB21D2 MBNL1 MBNL2 MCTP1 MDGA1 MDGA2 MECOM MED12 MED13L MEF2C MEIS1 MEIS2 MELK MEOX1 MICAL3 MID2 MIDN MINK1 MIPOL1 MITF MKI67 MKLN1 MLLT10 MLLT3 MLLT6 MMP2 MNT MNX1 MORC2 MORC4 MPPED2 MRM1 MRPS23 MRPS9 MRTFB MSI1 MSI2 MSL1 MSL2 MSL3 MSRA MSX1 MTCH1 MTCH2 MTCL3 MXI1 MYB MYLK MZT1 NACC2 NALF2 NAP1L1 NCOA1 NCR2 NDUFS4 NECTIN1 NEGR1 NEUROD1 NEUROD2 NEUROD6 NEUROG2 NFE2L1 NFIB NFIX NFYA NFYC NHEJ1 NHLRC1 NKX1-1 NKX2-1 NKX2-2 NKX2-5 NKX2-8 NLGN1 NLGN2 NLGN3 NOG NOL4 NOL4L NOVA1 NPAS3 NPAS4 NR1D1 NR2E1 NR2F1 NR2F2 NR2F6 NR3C2 NR4A1 NR4A2 NR4A3 NR5A1 NRARP NRG2 NRG3 NRGN NRIP1 NRN1 NRXN1 NRXN3 NSD3 NSMCE2 NSMF NTM NTMT2 NTN1 NTNG1 NTNG2 NTRK3 NUAK1 NXPH1 OGT OLA1 OLFM1 OLIG3 ONECUT1 ONECUT2 OPCML OPHN1 ORC4 OSR1 OSR2 OSTM1 OTP OTUD7A OTX1 OTX2 OVCA2 PAH PAK3 PARVA PATZ1 PAX2 PAX3 PAX5 PAX6 PAX7 PAX8 PAX9 PBRM1 PBX1 PBX3 PCBP1 PCCA PCDH1 PCDH10 PCDH17 PCDH19 PCDH9 PCSK1 PDE11A PDGFC PFN2 PGAP2 PHC3 PHF14 PHF8 PHLDB1 PHOX2B PIK3C3 PIK3CA PIK3R1 PITX1 PITX2 PKNOX1 PKNOX2 PLD5 PLXNA4 PNISR POLA1 POLL POLR3B POU3F1 POU3F2 POU3F3 POU3F4 POU4F1 POU4F2 POU4F3 POU6F2 PPFIA3 PPP1R16B PPP2R5E PPP3CA PPP3CB PRDM1 PRDM12 PRDM13 PRDM16 PRDM6 PROX1 PRPF40B PRPH PRR7 PRRT1 PRRX1 PRUNE2 PSD2 PSMD14 PTCH1 PTCHD1 PTCHD4 PTF1A PTGER3 PTMS PTPRD PTPRG PTPRN2 PURA PURG QSER1 R3HCC1L R3HDM1 RAB11A RAB39B RAB9B RABAC1 RAD51B RAI2 RALGAPA2 RANBP17 RAP2C RAPGEF2 RARB RASAL2 RASSF4 RBFOX1 RBFOX3 RBM10 RBM19 RBM26 RBM27 RBM3 RBM5 RBMS1 RBMS3 RBPJ RELL2 REV3L RFX4 RGS3 RIMS1 RIN2 RMP64 RNF150 RNF19A RNF220 RORB RPS6KA3 RRAGB RRAGC RRP15 RSRC1 RUNX1 RUNX1T1 RUNX2 RYBP SALL1 SALL2 SALL3 SAMD4A SAT1 SATB1 SATB2 SCG3 SCN5A SCUBE3 SDK2 SEMA3A SEMA3F SEPHS2 SETD5 SF1 SFRP1 SFRP2 SH2D3C SH3KBP1 SHC3 SHISA6 SHISAL2A SHOX2 SIM1 SIX1 SIX2 SIX3 SKAP2 SKOR1 SLC12A3 SLC12A5 SLC15A3 SLC17A6 SLC1A3 SLC25A14 SLC32A1 SLC35F4 SLC6A5 SLC6A8 SLC6A9 SLC7A8 SLF1 SLF2 SLITRK1 SLITRK2 SLITRK3 SLITRK5 SMAD5 SMAD6 SMAD7 SMG6 SMG7 SMUG1 SNAP25 SNCB SNX10 SNX17 SNX18 SNX7 SOCS3 SON SORBS2 SORCS1 SOX14 SOX2 SOX21 SOX3 SOX5 SOX6 SP3 SP5 SP8 SP9 SPEM1 SPRED3 SPTAN1 SREBF1 SRRM1 SRSF3 SRSF4 SRSF5 SSPN STAG1 STAG2 STARD8 STC1 STIM1 SUFU SUPT3H SUPT6H SVEP1 SYBU SYNGAP1 SYNPO SYPL2 SYT1 TAB3 TAF5 TAFA1 TBC1D5 TBR1 TBX15 TBX18 TBX3 TBX4 TBX5 TCERG1 TCF12 TCF4 TCF7L2 TEAD1 TENM2 TENM3 TENM4 TENT4A TFAP2A TFAP2B TFAP2C TFAP2D TFEC THADA THOC2 TIPARP TLCD2 TLE1 TLE3 TLE4 TLK2 TLX1 TLX3 TMEM121B TMEM145 TMEM164 TMEM178B TMEM229B TMEM256 TMEM33 TNIK TNR TOX2 TOX3 TP53 TP53BP1 TPBGL TPM1 TRIB2 TRIM66 TRIM8 TRMT6 TRPM3 TRPS1 TSHZ1 TSHZ2 TSHZ3 TSPAN9 TTBK1 TTC34 TTLL5 TWIST1 TWIST2 UBE2V1 UBR3 UHMK1 UNC79 UNCX USH1G USP27X USP49 USP54 UTP11 VAX1 VPS13D VPS52 VRK1 VSTM2L VSX2 VWC2 VWC2L WASF1 WDR7 WDR82 WNT1 WNT10A WNT3 WT1 WWP1 WWP2 XKR6 XKRX XPO7 XYLT1 YPEL4 YTHDC1 YTHDF2 YWHAB ZBED6 ZBTB16 ZBTB20 ZBTB43 ZBTB7B ZC3H12C ZC3H3 ZC3H6 ZCCHC7 ZDHHC14 ZDHHC21 ZEB2 ZFHX3 ZFHX4 ZFP36L1 ZFP64 ZFPM2 ZFR ZIC1 ZIC2 ZIC3 ZIC4 ZIC5 ZMIZ1 ZNF346 ZNF423 ZNF462 ZNF503 ZNF521 ZNF536 ZNF574 ZNF608 ZNF618 ZNF711
